Gene lists read by software from the paper's tables and supplementary files (Rummagene). Names were converted to human gene symbols, whatever the organism studied; row order is not kept.

Genes (10): APOA5 APOM ATXN2 CFH GAK IL23R ITIH3 PIGU RSPO3 ZFPM2
Column: 41467_2022_Article_28081.nxml--Function_pSNP
Caption: Applying a Bonferroni corrected significance threshold of P < **1**  Selected examples of exome array variants affecting serum protein levels and complex disease3′-UTRZFPM2ATXN2IntergenicRSPO3APOA5GAKITIH3V362FIL23RCFHI11MAPOMPIGU

Paper: PMC8789809
